Gene lists read by software from the paper's tables and supplementary files (Rummagene). Names were converted to human gene symbols, whatever the organism studied; row order is not kept.

Genes (10): ALDH7A1, GRIN2A, KCNQ2, KCNT1, PNPO, PRRT2, SCN1A, SCN2A, SCN8A, SLC2A1
Column: v1.xml-Table_1-Gene

Paper: PMC5625332
